Paper: PMC9261419
Source: Rummagene, which extracts columns of genes from supplementary tables. Genes are given as human symbols even where the study used another organism, and not in the table's order.

Column: table1.docx-3-Variable
Caption: Click here for additional data file
Genes (7): CCL2, CRP, CXCL10, IL10, IL1RN, IL6, TNFRSF1B
